Source: Rummagene, which extracts columns of genes from supplementary tables. Genes are given as human symbols even where the study used another organism, and not in the table's order.

Genes (24): PTPRG CLU LRP4 SYT11 GALNT10 AIF1 PTGS2 IFITM3 CDH13 EMILIN1 ADAMTS3 TGM2 HES1 GPM6B PMP22 PAK3 SEMA3A RPTOR GRK5 LRP1 HLA-DRB5 TNFAIP2 EGR1 DAB2
Column: 12859_2019_Article_2834.nxml--Gene_Name
Caption: g that were unlabeled (bold) in one or both of the positive sets (Table **1**)  Candidate genes associated with schizophrenia (\documentclass[12pt]{minimal} \usepackage{amsmath} \usepackage{wasysym} \usepackage{amsfonts} \usepackage{amssymb} \usepackage{amsbsy} \usepackage{mathrsfs} \usepackage{upgreek} \setlength{\oddsidemargin}{-69pt} \begin{document}$\mathcal {D}$\end{document}D) and cell motility (\documentclass[12pt]{minimal} \usepackage{amsmath} \usepackage{wasysym} \usepackage{amsfonts} \usepackage{amssymb} \usepackage{amsbsy} \usepackage{mathrsfs} \usepackage{upgreek} \setlength{\oddsidemargin}{-69pt} \begin{document}$\mathcal {P}$\end{document}P), ordered by their combined score g(v)EMILIN1IFITM3TGM2SEMA3ACLUADAMTS3AIF1LRP4RPTORHLA-DRB5PMP22DAB2PAK3EGR1CDH13PTPRGGRK5PTGS2SYT11TNFAIP2GPM6BGALNT10LRP1HES1

Paper: PMC6584515
